Paper: PMC6727084
Source: Rummagene, which extracts columns of genes from supplementary tables. Genes are given as human symbols even where the study used another organism, and not in the table's order.

Column: genes-10-00604.nxml--Approach
Caption: top five genes with the largest numbers of associated cancer types are provided in **Table 5**  Joint analysis: top five genes with the largest numbers of associated cancer typesB1GOT1CHIC2CSNK2A1RUNX2B2CCAR2HIST1H2ALBTLALAMA1B3FASLGWDR18CCND2CRADD
Genes (13): BTLA, CCAR2, CCND2, CHIC2, CRADD, CSNK2A1, FASLG, GOT1, H2AC16, LAMA1, PLEKHM1, RUNX2, WDR18

Column: genes-10-00604-s001.xlsx-Estimation_for_marginal_model-Unnamed_0; genes-10-00604-s001.xlsx-Estimation_for_joint_model-Unnamed_0; genes-10-00604-s001.xlsx-Genelist_for_marginal_model-A1; genes-10-00604-s001.xlsx-Genelist_for_marginal_model-A2; genes-10-00604-s001.xlsx-Genelist_for_marginal_model-A3; and 3 more
Caption: Click here for additional data file
Genes (1031): ABI1, ABL2, ABLIM1, ACACA, ACKR3, ACSBG1, ACSL6, ACVR1B, ACVR1C, ACVR2A, ADD3, ADM, AFF3, AFF4, AGR3, AHI1, AHR, AIP, AK2, AK5, AKAP6, AKT1, AKT2, AKT3, ALDH1A1, ALDH2, ALDOC, ALK, AMER1, AMH, ANGPT1, ANKRD28, ANLN, APC, APH1A, APOD, AR, ARAF, ARHGAP20, ARHGAP26, ARHGEF7, ARID1A, ARID2, ARIH2, ARNT, ARRDC4, ASMTL, ASXL1, ATF1, ATF3, ATG13, ATG5, ATIC, ATL1, ATM, ATP1B4, ATP8A2, ATR, ATRNL1, AURKA, AURKB, AUTS2, AXIN1, AXL, BACH1, BACH2, BAP1, BARD1, BAX, BAZ2A, BCAS3, BCL10, BCL11B, BCL2, BCL2A1, BCL2L1, BCL2L2, BCL7A, BCL9, BCORL1, BCR, BHLHE22, BICC1, BIN1, BIRC3, BIRC6, BLM, BMP4, BRAF, BRCA1, BRCA2, BRIP1, BRSK1, BRWD3, BTG1, BTG2, BTK, BTLA, BUB1B, C2CD2L, CACNA1F, CAD, CALR, CAMK2B, CAMK2G, CAPRIN1, CARMIL2, CARS1, CASP3, CASP7, CAV1, CBFA2T3, CBFB, CBL, CBLB, CBLC, CCAR2, CCDC28A, CCDC6, CCDC88C, CCK, CCL2, CCN6, CCNA2, CCNB1IP1, CCNB3, CCND2, CCND3, CCNE1, CCNG1, CCT6B, CD19, CD274, CD28, CD36, CD44, CD58, CD70, CD74, CD79A, CD79B, CD8A, CDC14A, CDC14B, CDC25A, CDC25C, CDC42, CDC50A, CDC73, CDH1, CDH11, CDK1, CDK12, CDK2, CDK5RAP2, CDK6, CDK8, CDK9, CDKL5, CDKN1A, CDKN1B, CDKN2A, CDKN2B, CDKN2D, CDX1, CDX2, CEBPA, CEBPB, CEBPD, CEBPE, CENPU, CEP43, CEP57, CEP85L, CFAP68, CHCHD7, CHEK1, CHEK2, CHIC2, CHL1, CHST11, CHUK, CIC, CIITA, CILK1, CIP2A, CIT, CKB, CLP1, CLTCL1, CMKLR1, CNTN1, CNTRL, COG5, COL11A1, COL1A2, COL3A1, COL6A3, COL9A3, COMMD1, COX6C, CPNE1, CPSF6, CRADD, CRKL, CRLF2, CRTC3, CSF1, CSF1R, CSF3R, CSNK1G2, CSNK2A1, CTCF, CTNNA1, CTNNB1, CTNND2, CTRB1, CXCL8, CXCR4, CYP1B1, CYP2C19, DACH1, DACH2, DAXX, DCLK2, DCN, DDR2, DDX10, DDX39B, DDX5, DDX6, DEK, DGKB, DGKZ, DIRAS3, DKK1, DKK2, DKK4, DLEC1, DLL1, DLL3, DLL4, DMRT1, DMRTA2, DNAJB1, DNM1, DNM2, DNM3, DNMT1, DNMT3A, DOCK1, DOT1L, DPM1, DRC9, DST, DTX1, DTX4, DUSP2, DUSP26, DUSP9, E2F1, EBF1, EDNRB, EED, EGF, EGFR, EGR1, EGR2, EGR4, EIF4E, ELF4, ELK4, ELL, ELN, ELOVL2, ELP2, EML1, EML4, ENPP2, EP300, EPC1, EPCAM, EPHA2, EPHA3, EPHA7, EPHB1, EPHB6, EPO, EPOR, EPS15, ERBB2, ERBB3, ERBB4, ERC1, ERCC1, ERCC3, ERCC5, ERCC6, ERG, ERLIN2, ESR1, ETS1, ETS2, ETV1, ETV4, ETV5, ETV6, EWSR1, EXOSC6, EXT1, EXT2, EYA1, EYA2, EZH2, FAF1, FANCC, FANCD2, FANCE, FANCF, FANCG, FANCI, FANCL, FANCM, FAS, FASLG, FBN2, FBXW7, FCGR2B, FCRL4, FEN1, FEV, FGF1, FGF13, FGF14, FGF19, FGF2, FGF23, FGF3, FGF4, FGF6, FGF8, FGF9, FGFR1OP2, FGFR2, FGFR3, FGFR4, FH, FHL2, FLCN, FLNC, FLT1, FLT3, FLT3LG, FLT4, FLYWCH1, FNBP1, FOS, FOSB, FOSL1, FOXL2, FOXO1, FOXO3, FOXO4, FRK, FRMPD4, FRS2, FRYL, FSTL3, FUS, FUT1, FZD10, FZD2, FZD3, FZD6, FZD7, FZD8, GAB1, GANAB, GAS1, GAS7, GATA1, GATA6, GBP2, GHR, GID4, GIT2, GLI1, GLI3, GMPS, GNA13, GNAI1, GNAQ, GNG4, GOLGA5, GOPC, GOSR1, GOT1, GPC3, GPHN, GPR34, GRIN2A, GRIN2B, GRM1, GRM3, GSK3B, GSTT1, GTSE1, H1-2, H1-3, H1-4, H2AC11, H2AC16, H2AC17, H2AC6, H2BC11, H2BC12, H2BC17, H3-3A, H3C2, H4C9, HAS2, HDAC1, HDAC2, HDAC3, HDAC6, HEPH, HERPUD1, HES1, HES5, HHEX, HIP1, HIPK1, HIPK2, HLF, HMGA1, HMGB1, HNRNPA2B1, HOXA11, HOXA13, HOXA3, HOXA9, HOXC13, HOXD11, HOXD9, HRAS, HSPA1A, HSPA2, HSPA4, HSPA5, HTRA1, IBSP, ICAM1, ID1, ID3, ID4, IDH1, IDH2, IFNG, IFRD1, IGF1, IGFBP2, IGFBP3, IKBKB, IKBKE, IKZF1, IKZF2, IKZF3, IL12RB2, IL13, IL13RA2, IL15, IL1B, IL1R1, IL1RAP, IL2, IL21R, IL2RA, IL3, IL6, IL7R, INHBA, INPP4A, INPP4B, INPP5A, INPP5D, IRAG2, IRF1, IRF8, IRS4, ITGA5, ITGA7, ITGA8, ITGB3, ITK, ITPKA, JAG2, JAK1, JAK2, JAK3, JARID2, JAZF1, JUN, KAT2B, KAT6A, KAT6B, KCNB1, KDM2B, KDM4C, KDM5A, KDM5C, KDM6A, KDR, KDSR, KEAP1, KIAA0232, KIT, KLF4, KLHL6, KMT2B, KNL1, KPNB1, KSR1, LAMA1, LAMA5, LAMP2, LASP1, LCK, LEF1, LEFTY2, LGALS3, LGR5, LHFPL6, LHX2, LHX4, LINGO2, LMO1, LMO2, LMO7, LNP1, LOX, LPAR1, LPP, LPXN, LRIG3, LRPPRC, LRRC37B, LRRC59, LRRC7, LTBP1, LYL1, LYN, MACROD1, MAD2L1, MADD, MAF, MAGED1, MAGEE1, MALT1, MAML1, MAML2, MAP2, MAP2K1, MAP2K4, MAP2K5, MAP2K6, MAP3K1, MAP3K14, MAP3K6, MAP3K7, MAPK1, MAPK3, MAPK8, MAPRE1, MATK, MAX, MB21D2, MBNL1, MBTD1, MCL1, MDC1, MDH1, MDM4, MEAF6, MEF2B, MEF2C, MEF2D, MELK, MET, METTL18, MFNG, MGMT, MIB1, MKI67, MLF1, MLH1, MLLT1, MLLT10, MLLT3, MLLT6, MMP7, MMP9, MNAT1, MPL, MRE11, MRTFA, MSH2, MSH6, MSI2, MSN, MTUS2, MUTYH, MYB, MYC, MYCL, MYCN, MYD88, MYO1F, NAB2, NAPA, NBN, NBR1, NCAM1, NCKIPSD, NCOA1, NCOA2, NCOA3, NCOA4, NCOR2, NCSTN, NDC80, NDUFAF1, NEDD4, NEURL1, NF1, NFATC1, NFATC2, NFE2L2, NFIB, NFKB1, NFKB2, NFKBIA, NGF, NGFR, NIN, NIPBL, NKX2-5, NOD1, NODAL, NOTCH2, NOTCH4, NPM1, NR3C1, NR4A3, NR6A1, NRAS, NSD2, NSD3, NT5C2, NTF3, NTF4, NTRK2, NTRK3, NUMA1, NUP107, NUP214, NUP93, NUP98, NUTM1, NUTM2A, OLIG1, OLIG2, OLR1, OMD, P2RY8, PAFAH1B2, PAK1, PAK5, PAK6, PAPPA, PASK, PATZ1, PAX3, PAX5, PAX7, PAX8, PC, PCBP1, PCM1, PCNA, PDCD11, PDCD1LG2, PDE4DIP, PDGFA, PDGFB, PDGFD, PDGFRA, PDGFRB, PDK1, PEG3, PER1, PFDN5, PHB1, PHF1, PHF23, PHOX2B, PI4KA, PICALM, PIK3CA, PIK3CB, PIK3CD, PIK3CG, PIK3R1, PIK3R2, PIM1, PKM, PLA2G2A, PLA2G5, PLAG1, PLAT, PLCB1, PLCB4, PLCG1, PLEKHM2, PLPP3, PML, PMS1, POFUT1, POLD1, POLD4, POLR2H, POM121, POSTN, POT1, POU2AF1, POU5F1, PPARGC1A, PPFIA2, PPFIBP1, PPM1D, PPP1CB, PPP1R13L, PPP2CB, PPP2R1A, PPP3CA, PPP3CB, PPP3CC, PPP3R1, PPP3R2, PRCC, PRKACA, PRKACG, PRKCB, PRKCD, PRKG2, PRMT1, PRMT8, PRRX1, PRRX2, PRSS8, PSEN1, PSMD2, PTGS2, PTK2, PTK2B, PTK7, PTPA, PTPN2, PTPRA, PTPRK, PTPRO, PTPRR, PTTG1, RABEP1, RAC3, RAD21, RAD50, RAD51, RAD51B, RAD51C, RAD51D, RAF1, RANBP17, RANBP2, RAP1GDS1, RARA, RASAL1, RASGEF1A, RASGRP1, RB1, RBM15, RCOR1, REEP3, RELA, RELN, RERG, RET, RGS7, RHOA, RHOD, RHOH, RICTOR, RMI2, RNF213, RNF43, ROBO1, ROBO2, ROS1, RPA3, RPL22, RPN1, RPN2, RPS21, RPS6KA1, RPS6KA2, RREB1, RRM2B, RTL8B, RTN3, RUNX1T1, RUNX2, RYR3, SARNP, SCN8A, SDC4, SDHA, SDHAF2, SEPTIN5, SEPTIN6, SEPTIN9, SERPINE1, SERPINF1, SET, SETBP1, SETD7, SF3B1, SFRP2, SGK1, SGPP2, SH2D5, SH3BP1, SH3D19, SH3GL2, SHC1, SIN3A, SIRT1, SLC1A2, SLC45A3, SLC66A3, SLC7A5, SLCO1B3, SMAD4, SMAD6, SMARCA1, SMARCA4, SMARCA5, SMARCB1, SMC1A, SMC3, SNAPC3, SNW1, SNX9, SOCS1, SOCS2, SORBS2, SORT1, SOX11, SOX2, SP1, SP3, SPECC1, SPOP, SPP1, SPRY2, SPRY4, SPTAN1, SPTBN1, SRC, SRF, SRGAP3, SRRM3, SRSF2, SRSF3, SS18, SS18L1, SSBP2, SSX1, SSX2, SSX4, STAG2, STAT1, STAT3, STAT4, STAT5A, STAT5B, STIL, STK11, STRN, STYK1, SUFU, SUGP2, SULF1, SUV39H2, SUZ12, SYK, SYP, TACC2, TACC3, TAF15, TAFA2, TAFA5, TAL1, TAL2, TCEA1, TCF12, TCF3, TCL1A, TCTA, TEAD2, TEAD3, TEAD4, TEC, TENM1, TENT5C, TERF1, TERF2, TERT, TFDP1, TFEB, TFG, TFPT, TFRC, TGFB2, TGFB3, TGFBI, TGFBR2, TGFBR3, THADA, THBS1, THRAP3, TIAM1, TLR4, TLX1, TLX3, TMEM127, TMEM230, TMT1B, TNC, TNF, TNFAIP3, TNFRSF10B, TNFRSF10D, TNFRSF17, TOP1, TOP2A, TOP2B, TP53BP1, TP73, TPM4, TPO, TPR, TRAF3, TRAF5, TRHDE, TRIM27, TRIM33, TRIP11, TRPS1, TSC1, TSHR, TTK, TTL, U2AF2, UBE2B, UBE2C, USP16, USP42, USP5, USP7, UTP4, VCAM1, VEGFA, VEGFC, VEGFD, VHL, VTI1A, WASF2, WDFY3, WDR1, WDR18, WDR70, WEE1, WIF1, WNT10A, WNT11, WNT16, WNT2B, WNT3, WNT4, WNT5B, WNT6, WNT7B, WNT8B, WRN, WSB1, WT1, WWOX, WWTR1, XBP1, XIAP, XKR3, XPA, XPC, YAP1, YPEL5, YTHDF2, YY1AP1, ZFP64, ZFPM2, ZFYVE19, ZMIZ1, ZMYM2, ZMYM3, ZMYND11, ZNF207, ZNF217, ZNF24, ZNF444, ZNF521, ZNF687, ZNF703, ZRSR2
